Source: Rummagene, which extracts columns of genes from supplementary tables. Genes are given as human symbols even where the study used another organism, and not in the table's order.

Genes (265): ZBTB16, MGMT, CTRC, ICA1, TFF3, ARNT, CHIT1, DPP10, ANGPT1, PCSK9, PI3, DLL1, MMP7, PRDX5, IFNLR1, EGF, SCAMP3, CLEC4D, MSLN, PADI2, SH2D1A, GALNT3, NPPB, LYN, PSIP1, CCL15, TIMP4, CRNN, GPNMB, RETN, ACE2, JUN, SPON2, CDSN, AZU1, NCR1, CD163, TFPI, IRF9, PRTN3, CCL11, SRC, CD28, CTSV, LYPD3, TNFRSF6B, SPON1, CDKN1A, TNFRSF10C, PGLYRP1, CXCL12, PRSS8, DECR1, RSPO3, FURIN, MERTK, STK4, EGFR, SEZ6L, CD48, ADM, FCRL6, FADD, TNFSF13B, IRAK4, STC1, COL1A1, FCRLB, AGRP, MASP1, CEACAM5, WFDC2, CCN1, KLK6, THBS2, DAPP1, EPHB4, TNFRSF13B, FABP2, VEGFA, NFATC3, KLRD1, CPA1, IL16, SPRY2, MB, TNFRSF11A, HEXIM1, TLR3, CEACAM8, CTSD, BIRC2, HNMT, CDH5, HSD11B1, CA9, MPO, PRELP, PPY, IL18, NF2, LAG3, CLEC4G, KRT19, PODXL, ADAM8, EIF4G1, CLEC4A, ITGA11, PON3, ITGB5, XPNPEP2, VEGFD, ERBB4, PTX3, CCL24, RET, IL36R, TNFSF13, TCL1A, CD83, TRIM21, CKAP4, DCBLD2, TNFSF10, XCL1, EPHA2, TEK, CCL3, CSTB, CD160, KLK13, KPNA1, IGF1R, IKBKG, CPB1, CD4, SELP, CLEC6A, CTSL, CXADR, PTH1R, PRDX1, FXYD5, IRAK1, MEPE, IDUA, EGLN1, CXCL16, ITGAV, CPE, GZMB, DFFA, PRKCQ, RARRES2, LPL, CD84, TNFRSF4, LY75, GLO1, CCL17, BACH1, FCRL3, NTF4, LAMP3, ABL1, CHI3L1, PLXNA4, HAVCR1, PAPPA, ERBB3, SERPINA12, ITGB2, HSPG2, MMP12, HGF, MILR1, GLB1, CNTNAP2, REN, TNFRSF19, AXL, FGF2, MARCO, IL10, S100A4, SELE, ITM2A, ERBB2, MIA, PPP1R9B, EIF5A, AMBP, SPP1, SH2B3, GZMH, ITGA6, CA5A, TPSAB1, HAO1, SLAMF7, ANXA1, LEP, TANK, ALCAM, SORT1, TRIM5, TF, LTBR, TNFRSF14, ITGB1BP2, CD207, SRPK2, FAM3B, CCL16, HCLS1, TREM1, BOC, TGM2, NECTIN4, LY9, CNTN1, KLK11, DCTN1, CD70, TXLNA, CEACAM1, TNFRSF10A, GPC1, SCGB3A2, VSIG2, PRDX3, ITGB6, VIM, FABP4, BTN3A2, EDAR, IL12RB1, DCN, PRSS27, PIK3AP1, CTSZ, CLEC4C, IL5, TRAF2, THPO, RIGI, SDC1, ICOSLG, LILRB4, PGF, SPARC, CD27, S100A11, SOD2, CXCL13, CD93, FAS, GP6, TNFRSF11B, CLEC7A, FASLG, GRN, DGKZ, CXCL1
Column: mmc1.docx-1-Gene

Paper: PMC12490575
